Paper: PMC7662413
Gene lists read by software from the paper's tables and supplementary files (Rummagene). Names were converted to human gene symbols, whatever the organism studied; row order is not kept.

Column: bmjopen-2020-036855.nxml--Decile
Caption: Local authorities with a low life expectancy for their deprivation level for menD1D2D3D4D5D6D7D9
Genes (5): ACKR2, CENPX, DIO2, DIO3, MAB21L3
